Source: Rummagene, which extracts columns of genes from supplementary tables. Genes are given as human symbols even where the study used another organism, and not in the table's order.

Genes (6): G6PD, HK2, HPRT1, ICAM1, MMP3, SLC2A1
Column: fmed-10-1029021.nxml--Gene_name
Caption: RPLPOHPRT1HK2G6PDGLUT-1VCAM-1ICAM-1MMP-1MMP-3

Paper: PMC9936094
